Paper: PMC7423411
Source: Rummagene, which extracts columns of genes from supplementary tables. Genes are given as human symbols even where the study used another organism, and not in the table's order.

Column: ott-13-7653.nxml--Gene
Caption: BMP4, CXCL8, BDNF, ESR1, IGF1, KDR, ICAM1, MMP2, KNG1, NCAM1, CDH2, KIT, and APOE (**Table 1**)  Functional Roles of the 15 Hub GenesTNFFGF2BMP4CXCL8BDNFESR1IGF1KDRICAM1MMP2KNG1NCAM1CDH2KITAPOE
Genes (15): NCAM1, IGF1, BDNF, TNF, ICAM1, APOE, ESR1, KDR, FGF2, KNG1, CXCL8, CDH2, BMP4, KIT, MMP2
